Source: Rummagene, which extracts columns of genes from supplementary tables. Genes are given as human symbols even where the study used another organism, and not in the table's order.

Genes (9): ABCA1, PON1, NR1H4, ABCG8, ABCG5, ABCG1, LCAT, GAPDH, CYP7A1
Column: nutrients-14-03330.nxml--Name
Caption: Primers were designed by the program Primer3 [24], and the sequences are listed in **Table 2**  Primer sequences used for RT-qPCRABCA1ABCG1ABCG5ABCG8apoA-1CYP7A1FXRGAPDHLCATLXRαPON1SR-B1

Paper: PMC9414803
